Source: Rummagene, which extracts columns of genes from supplementary tables. Genes are given as human symbols even where the study used another organism, and not in the table's order.

Genes (10): MGST1, VWA8, MCTP2, CGNL1, ALDH1A2, CD36, PTPRD, NRXN1, IMMP2L, C1GALT1
Column: 41380_2024_2811_MOESM6_ESM.xlsx-Table_S6-Unnamed_17

Paper: PMC12014356
